Paper: PMC8518135
Source: Rummagene, which extracts columns of genes from supplementary tables. Genes are given as human symbols even where the study used another organism, and not in the table's order.

Column: main.nxml--Function_of_the_ncRNA_regulatory_domain
Caption: (DCAF8L2), POTE Ankyrin Domain Family Member D (POTED) and Suppressor of Ty homolog-5 (SUPT5), **Table 3**  RNA-binding proteins that are predicted to interact with human ncRNA transcripts within the SARS-CoV-2-complementary sequencesNISCHAEBP2PELP1CHIC1CCDC80DCAF8L2POTEDSUPT5
Genes (18): CA5B CAPRIN2 CDK6 ENAM GJA9 IFT57 IGF1R IGH IL12B IRF8 LAMA2 LMCD1 PDE1A PLAT PPIAL4A TLN2 VEZF1 ZBED5

Column: main.nxml--RNA-binding_protein
Genes (7): AEBP2 CCDC80 CHIC1 DCAF8L2 NISCH PELP1 POTED
